Paper: PMC5958807
Gene lists read by software from the paper's tables and supplementary files (Rummagene). Names were converted to human gene symbols, whatever the organism studied; row order is not kept.

Column: ol-15-06-9151.nxml--Gene_symbol
Caption: the eight remaining loci in patients with OSCC and normal controls is illustrated in **Table III**  Genotype distribution of the 8 SNPsALDH2CCHCR1ADH7PLCE1MLPHPSCAMYNN
Genes (7): ADH7 ALDH2 CCHCR1 MLPH MYNN PLCE1 PSCA

Column: ol-15-06-9151.nxml--Gene_symbol_1
Caption: the eight remaining loci in patients with OSCC and normal controls is illustrated in **Table III**  Genotype distribution of the 8 SNPsALDH2CCHCR1ADH7PLCE1MLPHPSCAMYNN
Genes (5): MLPH MUC1 MYNN PLCE1 PSCA
